Paper: PMC5226564
Source: Rummagene, which extracts columns of genes from supplementary tables. Genes are given as human symbols even where the study used another organism, and not in the table's order.

Column: oncotarget-07-49998-s002.xlsx-Identified_proteins-Unnamed_2
Caption: (LC-MS/MS) identified over 270 proteins in extracellular vesicles produced by MDA-MB- 231 cells (see **Supplementary Table S1**)
Genes (179): ACOT7, ACTN4, ACTR2, ADRM1, AGRN, AHNAK, ALDOA, ANXA1, ANXA4, ANXA5, ANXA6, APEX1, ARHGDIA, ARHGDIB, ARPC2, ARPC5, ASPH, ATL3, ATP1B1, ATP2B1, BASP1, BORCS5, CALR, CANX, CAPG, CAPN1, CAVIN1, CCT5, CD2AP, CD59, CLIC1, CLTB, CLTC, COL1A1, CORO1C, CTSD, CTSZ, DEK, DHX15, DPYSL2, EDIL3, EEF1D, EEF2, EIF2S2, EIF3C, EIF3L, ENO1, FASN, FKBP4, FLNA, GAPDH, GIGYF2, GOT1, GSTP1, HDGF, HLA-B, HMGA1, HMGB3, HSP90AA1, HSP90AB1, HSPA4, HSPA5, HSPA8, HSPD1, IDH1, IGF2R, IGFBP1, IGFBP4, IGFBP7, ITGA2, ITGA3, ITGA6, ITGB1, ITGB4, JUP, KARS1, KATNAL2, KHSRP, KIFBP, KPNB1, LDHA, LDHB, LGALS1, LMNA, LMNB2, LNPEP, LTA4H, M6PR, MARCKS, MDH1, MDH2, MFGE8, MSN, MTHFD1, MVP, MYH9, MYO1C, MYOF, NDUFS8, NPC2, NPTN, NSFL1C, NT5E, NUCB1, OGFR, P4HB, PA2G4, PAFAH1B2, PAWR, PDAP1, PDIA3, PDIA4, PDIA6, PFN1, PGK1, PGLS, PKM, PLCD3, PLP2, PODXL, POP1, PPIA, PRDX6, PRKAR2A, PRNP, PSMA3, PSMB5, PTGES3, PWP1, RAB14, RAB5A, RAB7A, RACK1, RANBP1, RAP1A, RPL22, RPL4, RPL8, RPN1, RPS14, RPS27, RPS3, RRAS, RRP9, RTN4, S100A10, S100A11, S100A4, SLC16A3, SLC2A1, SLC3A2, SND1, SNRNP70, SNRPF, SOCS2, SOD1, SPANXB1, SPRY4, SRSF1, STMN1, SUPT16H, TBCA, TGM2, TIMP2, TKT, TLN1, TPI1, TRIM23, TSPAN15, TUBB, UBE2K, VCL, WDR1, YARS1, YBX1, YWHAB, YWHAH, YWHAZ, ZDBF2
